Source: Rummagene, which extracts columns of genes from supplementary tables. Genes are given as human symbols even where the study used another organism, and not in the table's order.

Genes (173): ABL2, ADD2, ADNP, AFAP1, AFDN, AFF3, AGO4, AKAP9, AMER1, ARID1A, ARID1B, ASXL1, ASXL3, ATF7IP, ATXN7L1, BACH2, BCL7A, BCL9, BCOR, BCORL1, BICRAL, BIRC6, BPTF, BRD1, BRD3, BRPF1, CAMSAP1, CASP2, CDK12, CELF1, CELSR3, CEP170, CHAMP1, CHD3, CHD8, CLASP1, CREBBP, CSNK1G1, CTCF, DCAF1, DIDO1, DIP2C, DOP1B, DROSHA, ELOA, EMSY, EP300, EPC1, ERC1, FAM117B, FAM193A, FBXO42, GATAD2B, GMEB1, GON4L, GPATCH1, GSE1, HP1BP3, IGF1R, ILF3, IRGQ, JAKMIP2, JMJD1C, KANSL1, KAT6B, KDM2B, KDM4A, KDM5B, KDM6B, KIAA1549, KIDINS220, KLF7, KLF8, KMT2A, KMT2E, LDB1, LRIG2, MACO1, MED1, MED13L, MFHAS1, MGA, MORC2, MTCL3, NCAM1, NCOA3, NCOA6, NFX1, NOL4L, NSD1, NSD3, PDCD11, PHF12, PHF20, PIK3C2B, PLXNA2, POGZ, POLR1A, PPRC1, PRDM15, PROSER1, PRR14L, PRRC2B, QRICH1, RAD54L2, RALGPS1, RBFOX2, RPRD2, SAP130, SCAF4, SCAF8, SCAPER, SECISBP2, SETBP1, SETD1B, SETD2, SEZ6, SF1, SF3B3, SIMC1, SMG1, SRGAP2, SRRM4, SSH2, TCF20, THRAP3, TRIO, TRRAP, TTC28, TTC3, TUT4, UBXN7, UGGT1, USP42, USP49, XKR7, XPO5, YEATS2, YLPM1, YY1AP1, ZBTB49, ZBTB8A, ZC3H6, ZCCHC14, ZMIZ1, ZNF154, ZNF202, ZNF250, ZNF264, ZNF317, ZNF318, ZNF33A, ZNF398, ZNF445, ZNF454, ZNF462, ZNF490, ZNF496, ZNF543, ZNF550, ZNF555, ZNF562, ZNF570, ZNF589, ZNF609, ZNF611, ZNF623, ZNF746, ZNF749, ZNF8, ZNF836, ZNF91, ZSWIM5
Column: 41398_2023_2678_MOESM2_ESM.xlsx-Supp_T1_dev_correl-Unnamed_1; 41398_2023_2678_MOESM3_ESM.pdf-0-Unnamed_2

Paper: PMC10796954
